Source: Rummagene, which extracts columns of genes from supplementary tables. Genes are given as human symbols even where the study used another organism, and not in the table's order.

Genes (362): TGFBI, CCL7, APLNR, TAOK2, SP110, PLEK, RNF123, FOXF1, SERPINB1, CD274, HMGB2, RASGEF1A, PSME1, RNASE6, HSPA8, RGS16, MX1, BMP4, GSN, EIF2AK2, ACTR3, OLFML2A, TPM1, ATF3, B2M, CD68, CCDC78, PSMA5, NKG7, IL18BP, AK3, DDX60, TSPAN9, IL1RN, ABCA7, SAT2, ARPC2, CCN1, TNXB, EGR1, RND1, CD48, RNF19B, GGACT, NAMPT, FAM171A2, HELZ2, GRAP2, MEGF8, RBM43, UBD, MMP15, PARP12, SAP30, SDC4, VMP1, RNF213, MCM4, GBP5, ADAR, DPYSL2, HDAC7, GPR35, NFKBIA, ANGPTL7, STING1, LYVE1, PRF1, PKM, LCK, HOXA5, ARPC1B, PTPRU, GBP3, TAP1, SLC2A6, WFDC1, PCDH1, PRICKLE1, SEC14L3, KIF26A, NMI, CARD14, LAMA5, SREBF1, CCL8, SERPINA3, SNRPN, SLC4A11, TIMP1, MSR1, SYK, ADCY6, ARHGEF40, TPCN1, BPIFA1, HMOX1, ATF4, TNFAIP3, B9D1, RASSF5, SOAT1, SPON2, TNFRSF9, PIK3AP1, C1QTNF6, RNF114, PSMB9, CD3D, PFKFB3, CYP4B1, LITAF, FOSL2, GZMB, DHX58, CETP, CLEC5A, NEK2, SLC22A17, IFIT2, SLC16A2, PSTPIP2, LAG3, IGSF6, TNS2, TMEM106A, DAAM2, TYRO3, SNX10, UBA7, CD300LG, BAK1, BST1, LGALS3, CD2, C1S, NRBP2, GABBR1, OAS1, TPPP3, NHERF2, CA4, IDO1, HS3ST6, FAM174B, PTMA, IFIT3, GADD45G, ZBP1, ZBTB32, MCM5, TUBA4A, CD209, CKS2, MTHFD2, CRACR2B, SPP1, CD27, VIPR1, GZMA, MAP3K14, TTYH2, STEAP4, PCNA, TNFSF13B, CCL2, ANGPTL4, GPR65, MAPKAPK2, SAT1, FBXO27, VTN, ACOD1, CYTH4, SOCS1, CHI3L1, USHBP1, CD34, SOX18, DOCK6, CHST1, CALHM6, TLR2, PHF11, ADCY9, NTSR1, IL21R, KLHL8, GPNMB, SIGLEC1, CTSH, EFHD2, COXFA4L3, PRELP, TRIB1, RARS1, HID1, GLIPR2, JUNB, TNFAIP2, IRF8, REM1, HERC6, PYCARD, RGL3, COL5A3, GDA, SLC17A2, PGS1, APOBEC1, NCF2, SLA, RGCC, SECTM1, OASL, CST7, SLC15A3, BST2, RPL12, TSPAN18, BATF, CCL5, GLIS2, PARP9, KDR, FXYD6, UPP1, FBXO21, CTSV, BHLHE40, MYLIP, FREM1, LRP8, PFN1, VAV1, CD53, TSC2, SPTBN1, CTSC, TNFRSF4, TBX2, GKN2, RIGI, C11orf96, VDR, TNS1, HCK, SBNO2, MRC2, STAT2, FHOD1, NLRP6, CALCOCO1, LPXN, CD40, JAK3, CD38, RSAD2, FADS2, PDK4, ABCG1, RTP4, SEMA3G, DUSP2, EFNB1, PSMB8, GARS1, IFI35, IFI30, COL6A3, LPL, BCL3, HSH2D, LTBP4, THBS1, TAPBP, CCRL2, GBP2, NUDT9, ADAMTS4, SOCS3, DAB2, DCHS1, ARSI, THBS3, CCR1, JUP, TIFAB, STAT1, PML, NT5C3A, GNAO1, LTBP2, MTSS2, CRIP2, GJA5, OGFR, PINK1, THEMIS2, TRIM21, RGS1, COL18A1, RASIP1, BZW2, PDZD2, PTPN1, TMEM140, CD37, BAMBI, SSR4, ARG1, THSD1, PHLDB1, PLAAT3, CXCL10, IRGM, CLIC4, ISG20, CTSK, RPS9, CALR, ZAP70, PKD1, RAB3IL1, EPSTI1, UNC93B1, NQO2, FLT4, GPX1, DAB2IP, CD7, DUSP5, MBD6, GLRX, XDH, LAP3, RDH10, PLXND1, RNF112, DTX3L, TEF, SEMA3B, KRT18, CAVIN1, SERPING1, CCR5, IRF9, ACE, ZAN, TK1, ARHGEF15, CUL7, ARID5A, TLDC2, COTL1, MPIG6B, GIGYF1, DQX1, IFI44, GPR84, CTSS, USP20
Column: mmc2.xlsx-filtered-1-hsapiens_homolog_ensembl_gene
Caption: a log2 fold change greater than 2 to identify enriched biological processes (Figure 1C; **Table S1**)  Table S1. DEGs in SARS-CoV-2-infected hamster lungs compared with lungs infected with IAV, related to Figure 1All statistically significantly differentially expressed genes between SARS-CoV-2- and IAV-infected hamster lungs. Genes are shown as ensembl gene ID next to known golden hamster gene name and human orthologs. Expression of each gene is shown as mean count, log2 fold change and adjusted p-value (padj)

Genes (363): VMP1, SECTM1, SLC2A6, ADCY9, FOSL2, PLAAT3, TMEM106A, MBD6, DHX58, CD40, SEMA3B, COL6A3, TNFRSF9, FHOD1, MRC2, DAB2IP, PML, SOCS3, TPCN1, IRF9, TGFBI, B2M, SNX10, PSTPIP2, DPYSL2, GPX1, TAOK2, TIMP1, OGFR, MEGF8, APLNR, TNXB, IRGM, PFN1, TNFSF13B, TNS1, ADCY6, ZBTB32, BMP4, CALR, HID1, CD2, PSMB9, ARSI, PGS1, CYTH4, NKG7, NFKBIA, LRP8, TLDC2, THBS1, RSAD2, ACTR3, CTSS, PTMA, NMI, THSD1, NRBP2, UPP1, TSPAN18, CRACR2B, PHLDB1, ANGPTL4, CTSC, KDR, GABBR1, GRAP2, DOCK6, IFIT3, CCRL2, TSPAN9, GDA, CHST1, TNFAIP3, CCR5, EPSTI1, GPR65, ZAP70, RGL3, RNASE6, SERPING1, HERC6, TPPP3, SP110, SLA, GSN, NTSR1, REM1, RGS1, PSMA5, ADAMTS4, RASSF5, RASIP1, STAT2, PDK4, NAMPT, CD209, SEMA3G, TTYH2, HSPA8, DDX60, GPNMB, CCL8, PCNA, ARHGEF40, CD3D, SLC4A11, LAMA5, TNS2, LTBP4, NHERF2, CD27, FXYD6, OLFML2A, FAM171A2, GNAO1, RGCC, IL18BP, COL18A1, PSME1, ANGPTL7, MCM4, ZBP1, CLIC4, VIPR1, IFIT2, ZAN, STAT1, SBNO2, BZW2, NCF2, WFDC1, C1S, PRELP, MAP3K14, CCL5, RNF19B, SOAT1, SOX18, APOBEC1, PKM, RIGI, ISG20, PYCARD, CD274, CA4, CLEC5A, PLXND1, UBD, JAK3, SSR4, TBX2, SREBF1, CETP, BST1, SAP30, DTX3L, EFNB1, ACOD1, TNFRSF4, CD37, RPL12, IFI35, B9D1, MSR1, HELZ2, VTN, PINK1, RTP4, RGS16, CD300LG, IFI44, SOD2, BST2, ARPC1B, TIFAB, SLC16A2, ADAR, HCK, BHLHE40, FBXO27, TLR2, CXCL10, TSC2, STING1, RNF213, CRIP2, DAB2, BCL3, DCHS1, NEK2, ARPC2, LPXN, RBM43, GLRX, SEC14L3, THBS3, VDR, DAAM2, PLEK, MMP15, CKS2, IGSF6, KIF26A, MYLIP, DUSP2, PTPRU, SNRPN, CD53, CARD14, MAPKAPK2, TRIM21, CCL7, SDC4, PARP9, FLT4, PHF11, C1QTNF6, SAT1, PSMB8, HMGB2, COTL1, RNF123, GBP2, TAPBP, JUP, JUNB, HSH2D, C11orf96, ARG1, EIF2AK2, USP20, ACE, COXFA4L3, AK3, OASL, CTSK, UBA7, ARID5A, ABCG1, LPL, SLC15A3, FOXF1, LYVE1, TYRO3, SLC22A17, TEF, SOCS1, PRICKLE1, CTSV, GBP3, LAP3, NT5C3A, CST7, CYP4B1, KLHL8, SIGLEC1, RNF114, ARHGEF15, TUBA4A, CCR1, ATF3, GGACT, RASGEF1A, PRF1, PCDH1, SPP1, SAT2, CD68, STEAP4, SERPINB1, XDH, ABCA7, NLRP6, BAK1, LAG3, DUSP5, GADD45G, LITAF, EFHD2, RAB3IL1, CAVIN1, PARP12, CCL2, RARS1, LTBP2, RND1, TRIB1, IRF8, SPTBN1, TPM1, SPON2, FREM1, GZMB, MX1, LCK, VAV1, CD34, EGR1, TNFAIP2, UNC93B1, TMEM140, GPR35, TAP1, IDO1, CCN1, IL21R, CD7, NQO2, HOXA5, PKD1, PIK3AP1, ATF4, LGALS3, SLC17A2, GPR84, CALCOCO1, RDH10, THEMIS2, MCM5, USHBP1, SERPINA3, CTSH, GARS1, HMOX1, MTSS2, PFKFB3, GIGYF1, MTHFD2, TK1, RNF112, COL5A3, RPS9, HS3ST6, CD48, CHI3L1, FBXO21, PTPN1, SYK, GBP5, MPIG6B, OAS1, GZMA, FAM174B, CALHM6, PDZD2, GLIS2, GLIPR2, CCDC78, BAMBI, BPIFA1, HDAC7, DQX1, NUDT9, BATF, IL1RN, FADS2, CD38, KRT18, IFI30, GJA5, GKN2, CUL7
Column: mmc2.xlsx-filtered-1-hsapiens_homolog_associated_gene_name

Genes (342): LGALS3, GKN2, RNASE6, ARSI, SLC15A3, TIMP1, PSMA5, GPX1, SERPINB1, DTX3L, HERC6, ATF4, IFI44, STAT2, BAK1, APLNR, TPPP3, SERPING1, IFI30, BATF, CUL7, CTSK, NUDT9, ABCA7, RGS1, TNFAIP3, TNFAIP2, CAVIN1, SLA, PKM, FOSL2, USHBP1, HID1, CD37, JAK3, VMP1, ZBTB32, FOXF1, CYTH4, FBXO27, CD300LG, PIK3AP1, SDC4, SP110, IL4R, VIPR1, CCR5, PDZD2, PARP12, NFKBIA, BMP4, PHF11, GRAP2, BST1, PLXND1, PLEK, GDA, MYLIP, NHERF2, WFDC1, ARHGEF15, RNF123, KIF26A, CTSS, PTMA, MTSS2, SNRPN, GPR65, RNF19B, CTSH, GLRX, FAM174B, ADAR, GJA5, OASL, FHOD1, HOXA5, GARS1, CXCL10, HSH2D, JUP, LPXN, RPL10, C1S, PHLDB1, PRICKLE1, GNAO1, CCDC78, MRC2, NQO2, RGS16, RGCC, HDAC7, ARPC2, ARG1, PDK4, RAB3IL1, IDO1, MX1, IL21R, HMGB2, VDR, ANGPTL7, DQX1, PINK1, CCRL2, USP20, MAP3K14, SLC17A2, TGFBI, GPR84, ADAMTS4, CST7, SIGLEC1, CCL2, IRGM, MBD6, ISG20, STAT1, CD3D, SOCS1, RNF114, PKD1, RPL12, SLC16A2, DCHS1, BCL3, TMEM140, RGL3, SAP30, CALHM6, SEMA3B, ARPC1B, NTSR1, SLC22A17, XDH, B9D1, TNFRSF9, LRP8, CD34, TNFRSF4, TRIM21, RND1, GSN, CD48, GZMB, GPR35, TRIB1, CD40, RSAD2, TAOK2, DPYSL2, PSTPIP2, LAMA5, LAP3, ANGPTL4, SEMA3G, KLHL8, ABCG1, TSPAN9, SOX18, CLEC5A, MEGF8, PRF1, GLIPR2, PCDH1, SREBF1, BPIFA1, ZAP70, RDH10, NAMPT, EIF2AK2, SERPINA3, KRT18, THEMIS2, SECTM1, CD27, SOAT1, ADCY6, CD53, EPSTI1, TUBA4A, CD274, CA4, CD68, MCM5, CLIC4, AK3, HCK, MX2, UPP1, THBS1, LAG3, NMI, DAB2IP, TBX2, BZW2, GBP5, HMOX1, IL18BP, CALR, RARS1, MMP15, TNFSF13B, ZBP1, REM1, FAM171A2, COL5A3, HELZ2, TSPAN7, RBM43, PTPRU, NT5C3A, SNX10, TMEM106A, SPP1, ARID5A, TTYH2, TYRO3, THBS3, RPL9, SOCS3, C1QTNF6, CD7, CRIP2, TIFAB, DUSP2, GPNMB, TEF, LTBP4, STEAP4, C11orf96, CETP, CALCOCO1, TPCN1, CRACR2B, DHX58, GGACT, IL1RN, PRELP, EFNB1, RASIP1, THSD1, BAMBI, SYK, MAPKAPK2, OGFR, SEC14L3, OLFML2A, FADS2, DOCK6, NKG7, KDR, UBA7, RIGI, JUNB, GADD45G, SPON2, CD2, PYCARD, FLT4, RNF213, PFKFB3, LYVE1, COXFA4L3, MTHFD2, LITAF, UNC93B1, TSPAN18, CHI3L1, GIGYF1, SAT2, ATF3, SLC4A11, ACOD1, PLAAT3, SEPTIN4, TLDC2, SAT1, ACTR3, ADCY9, RTP4, NCF2, OAS1, CCN1, CASP1, PTPN1, ARHGEF40, SSR4, CCL7, MCM4, NRBP2, PARP9, DUSP5, PHLDA1, TPM1, CYP4B1, NEK2, NLRP6, PCNA, RPS24, TSC2, LTBP2, RASGEF1A, TNS2, SPTBN1, TNS1, RNF112, EGR1, COL18A1, CCR1, CD38, DAB2, GZMA, ZAN, IRF8, APOBEC1, PGS1, FBXO21, BST2, FREM1, CARD14, IFIT3, TLR2, VAV1, PML, BHLHE40, COTL1, DAAM2, CKS2, TK1, IFI35, SOD2, LCK, IFIT2, EFHD2, MSR1, LPL, RASSF5, COL6A3, CHST1, CTSC
Column: mmc2.xlsx-filtered-1-orthofinder_human_gene_names

Paper: PMC7846242
